Paper: PMC7317296
Gene lists read by software from the paper's tables and supplementary files (Rummagene). Names were converted to human gene symbols, whatever the organism studied; row order is not kept.

Column: main.nxml--Gene
Caption: the status of TP53, TP63, CDKN2A, RB1, ERBB1, CCND1, and CTNNB1 is shown in **Table 3**  Genetic AnalysesTP53TP63CDKN2ARB1ERBB1CCND1CTNNB1
Genes (7): CTNNB1, RB1, EGFR, TP53, TP63, CDKN2A, CCND1
